Source: Rummagene, which extracts columns of genes from supplementary tables. Genes are given as human symbols even where the study used another organism, and not in the table's order.

Genes (17): B3GAT1, CD2, CD226, CD38, CD69, ICAM1, KLRB1, KLRC2, KLRF1, KLRG1, LAG3, LAIR1, NCAM1, NCR3, SELL, TIGIT, TNFSF10
Column: jitc-12-7-s001.docx-0-Marker

Genes (22): ADAM28, ANAPC11, APOC2, C4BPA, CBX2, EPOP, FOXM1, GCAT, IFNG, LOXL3, MCM5, MCM6, NEIL3, NFYA, P3H3, PABPC4, POMP, SLC9A9, TRIB3, TULP3, WDR47, WDR62
Column: jitc-12-7-s001.docx-1-Protein

Paper: PMC11261707
